Paper: PMC7795859
Source: Rummagene, which extracts columns of genes from supplementary tables. Genes are given as human symbols even where the study used another organism, and not in the table's order.

Column: molecules-26-00152.nxml--Gene_Symbol
Caption: Even though CIGB-552 had little effect on the KO cell line (**Table 3**)  Selected DEGs in untreated vs. CIGB-552-treated H460 cellsCOMMD1 KOEGR1ID1CYR61CTGFWTMAP3K14ZFP36NFKBIABCL2L11
Genes (8): BCL2L11, CCN1, CCN2, EGR1, ID1, MAP3K14, NFKBIA, ZFP36
